Source: Rummagene, which extracts columns of genes from supplementary tables. Genes are given as human symbols even where the study used another organism, and not in the table's order.

Genes (15): ANKRD17 CARD9 CD1C CFHR1 FGB GPR33 H2BC21 HPRT1 IFNE INPP5D LAIR1 LCK PRKCE SETD2 STX4
Column: Data_Sheet_1.xlsx-S6-Unnamed_337
Caption: = 125 and GSE57495 (n = 63), were utilized as the external validation cohorts (**Supplementary Table S1**)  Click here for additional data file

Genes (15): AIRE APPL1 BMP4 CD1D CFHR2 FGF10 IRAK1 LCP2 PAG1 PLA2G6 PYCARD RAB7B RHOG SFPQ STXBP1
Column: Data_Sheet_1.xlsx-S6-Unnamed_338
Caption: = 125 and GSE57495 (n = 63), were utilized as the external validation cohorts (**Supplementary Table S1**)  Click here for additional data file

Genes (16): BMP5 CD1E CD209 FGG HPX IRAK2 IRF8 LAMP1 LSM14A MUC21 PRKCH RNASE7 SFTPD STXBP2 TBK1 TREML4
Column: Data_Sheet_1.xlsx-S6-Unnamed_339
Caption: = 125 and GSE57495 (n = 63), were utilized as the external validation cohorts (**Supplementary Table S1**)  Click here for additional data file

Genes (16): BRK1 CLEC7A FGR GSN H2BC12 HRAS ID2 IFT54 IRF1 LAMP2 LGALS3 PIK3R4 RSAD2 SOX9 SUPT6H TAFA3
Column: Data_Sheet_1.xlsx-S6-Unnamed_340
Caption: = 125 and GSE57495 (n = 63), were utilized as the external validation cohorts (**Supplementary Table S1**)  Click here for additional data file

Genes (15): ATXN1L BST2 CNOT7 EXO1 FCN3 GATA2 HSPD1 IRF3 LBP LIMK1 PRKCQ SKP1 SOX11 UBE2K VEGFD
Column: Data_Sheet_1.xlsx-S6-Unnamed_341
Caption: = 125 and GSE57495 (n = 63), were utilized as the external validation cohorts (**Supplementary Table S1**)  Click here for additional data file

Genes (15): FKBP1A GALP GATA3 ICAM1 IFI16 IL33R IRF4 LCN2 LTF MAPK1 SEC61A1 SFTPA1 SPN STOML2 VAMP7
Column: Data_Sheet_1.xlsx-S6-Unnamed_342
Caption: = 125 and GSE57495 (n = 63), were utilized as the external validation cohorts (**Supplementary Table S1**)  Click here for additional data file

Genes (16): BPI CD4 CLEC4E H2BC11 HK1 IFNA1 IKZF3 IRF7 LCP1 LYN MAPK3 NLRP10 NLRP2B POLR3D SYK UBQLN1
Column: Data_Sheet_1.xlsx-S6-Unnamed_343
Caption: = 125 and GSE57495 (n = 63), were utilized as the external validation cohorts (**Supplementary Table S1**)  Click here for additional data file

Genes (15): CLEC4D FFAR3 GBP1 GCNT3 HLA-A IFNA2 ITGAM LFNG MAP3K7 MAPK8 NOP53 PGLYRP1 SRC ZBTB1 ZFP36L1
Column: Data_Sheet_1.xlsx-S6-Unnamed_344
Caption: = 125 and GSE57495 (n = 63), were utilized as the external validation cohorts (**Supplementary Table S1**)  Click here for additional data file

Genes (14): CD8A EXO1 GBP3 GZMB HLA-B IFNA4 IFNE ITGB2 KLRK1 LGALS1 MAPK9 STAT1 STAT5B TARBP2
Column: Data_Sheet_1.xlsx-S6-Unnamed_345
Caption: = 125 and GSE57495 (n = 63), were utilized as the external validation cohorts (**Supplementary Table S1**)  Click here for additional data file

Genes (14): BPIFB1 BTK CD19 CLEC4G FOXF1 GZMM HLA-C IFNA5 ITK LGALS3 MAPK10 OSTF1 STAT5B STAT6
Column: Data_Sheet_1.xlsx-S6-Unnamed_346
Caption: = 125 and GSE57495 (n = 63), were utilized as the external validation cohorts (**Supplementary Table S1**)  Click here for additional data file

Genes (15): ANXA1 BST2 CD19 CD27 CFI FFAR2 FOXC1 GDI2 HLA-DMB IFNA6 LGALS9 MAP2K7 SYK TMBIM6 USP17L2
Column: Data_Sheet_1.xlsx-S6-Unnamed_347
Caption: = 125 and GSE57495 (n = 63), were utilized as the external validation cohorts (**Supplementary Table S1**)  Click here for additional data file

Genes (14): B4GALT1 CD28 CD83 HCK HLA-DPA1 IFNA1 IFNA7 KCNN4 LIG4 MAP3K7 PAXIP1 PRNP TAL1 TFRC
Column: Data_Sheet_1.xlsx-S6-Unnamed_348
Caption: = 125 and GSE57495 (n = 63), were utilized as the external validation cohorts (**Supplementary Table S1**)  Click here for additional data file

Genes (16): ACIN1 ARRB2 BTK BTNL2 CD80 CFH CYFIP2 GPS2 HLA-DPB1 IFNA2 IFNA8 KRAS MS4A1 RAB44 TARBP2 TGFB1
Column: Data_Sheet_1.xlsx-S6-Unnamed_349
Caption: = 125 and GSE57495 (n = 63), were utilized as the external validation cohorts (**Supplementary Table S1**)  Click here for additional data file

Genes (16): BTK C1QBP CD209 CD28 FOXJ1 HLA-DQA1 IFNA10 IFNA4 IL27RA IRAG2 KRT1 LAT MEF2C NCOR2 PSEN1 TGFB2
Column: Data_Sheet_1.xlsx-S6-Unnamed_350
Caption: = 125 and GSE57495 (n = 63), were utilized as the external validation cohorts (**Supplementary Table S1**)  Click here for additional data file

Genes (16): CD40 CD59 FOXP1 GPX1 HLA-DQA2 IFNA13 IFNA5 LRP1 MAP3K1 MUC13 PIK3R4 SWAP70 TCTA TGFB3 THEMIS TLR1
Column: Data_Sheet_1.xlsx-S6-Unnamed_351
Caption: = 125 and GSE57495 (n = 63), were utilized as the external validation cohorts (**Supplementary Table S1**)  Click here for additional data file

Genes (14): C1QBP CD40LG CD81 FOXO3 GLA HLA-DQB1 IFNA14 IFNA6 LTA4H MICB PRDX2 PSMA1 TLR2 UBE2K
Column: Data_Sheet_1.xlsx-S6-Unnamed_352
Caption: = 125 and GSE57495 (n = 63), were utilized as the external validation cohorts (**Supplementary Table S1**)  Click here for additional data file

Genes (13): HLA-A HLA-DQB2 IFNA16 IFNA7 LBP LTF MNDA PSMA2 SARM1 SIGLEC9 SOCS5 TLR3 TMBIM6
Column: Data_Sheet_1.xlsx-S6-Unnamed_353
Caption: = 125 and GSE57495 (n = 63), were utilized as the external validation cohorts (**Supplementary Table S1**)  Click here for additional data file

Genes (13): AMPD3 CD74 HLA-B HLA-DRA IFNA17 IFNA8 LCK LY9 MOG PSMA3 TGFB1 TLR4 TNRC6B
Column: Data_Sheet_1.xlsx-S6-Unnamed_354
Caption: = 125 and GSE57495 (n = 63), were utilized as the external validation cohorts (**Supplementary Table S1**)  Click here for additional data file

Genes (13): CD180 CD81 GLB1 HLA-C HLA-DRB1 IFNA10 IFNA21 LCP2 MUC1 PSMA4 SERPING1 TAB2 TGFB2
Column: Data_Sheet_1.xlsx-S6-Unnamed_355
Caption: = 125 and GSE57495 (n = 63), were utilized as the external validation cohorts (**Supplementary Table S1**)  Click here for additional data file

Genes (15): C5AR2 GPR32 HLA-DPA1 HLA-DRB3 IFNA13 IFNB1 LRCH1 LYN MUC2 MUC21 PSMA5 TGFB3 THOC1 TLR5 TSPAN6
Column: Data_Sheet_1.xlsx-S6-Unnamed_356
Caption: = 125 and GSE57495 (n = 63), were utilized as the external validation cohorts (**Supplementary Table S1**)  Click here for additional data file

Genes (13): C1QA CRCP GRAMD4 HLA-DPB1 HLA-DRB4 IFNA14 IFNG LGALS3 LYZ MUC3A PSMA6 THBS1 TSPAN6
Column: Data_Sheet_1.xlsx-S6-Unnamed_357
Caption: = 125 and GSE57495 (n = 63), were utilized as the external validation cohorts (**Supplementary Table S1**)  Click here for additional data file

Genes (13): APOBEC3C GPR33 HLA-DQA1 HLA-DRB5 IFNA16 IFNW1 LIMK1 MUC4 PSMA7 RFTN1 THY1 TNF TNFAIP3
Column: Data_Sheet_1.xlsx-S6-Unnamed_358
Caption: = 125 and GSE57495 (n = 63), were utilized as the external validation cohorts (**Supplementary Table S1**)  Click here for additional data file

Genes (13): APP C1QBP FLOT2 GM2A HLA-DQA2 HLA-E HSP90B1 IFNA17 LTF MUC5AC PSMB1 SMAD7 TNFAIP3
Column: Data_Sheet_1.xlsx-S6-Unnamed_359
Caption: = 125 and GSE57495 (n = 63), were utilized as the external validation cohorts (**Supplementary Table S1**)  Click here for additional data file

Genes (14): ARSA C1QB CYFIP1 GNL1 HLA-DQB1 HLA-F IFNA21 LYN MUC6 PSMB2 RBPJ TLR3 TRAF3 TREML4
Column: Data_Sheet_1.xlsx-S6-Unnamed_360
Caption: = 125 and GSE57495 (n = 63), were utilized as the external validation cohorts (**Supplementary Table S1**)  Click here for additional data file

Genes (12): ARSB GNS HLA-DQB2 HLA-G IFNB1 IHH MUC7 PSMB3 PSME4 TLR4 TNFRSF1B TRAF6
Column: Data_Sheet_1.xlsx-S6-Unnamed_361
Caption: = 125 and GSE57495 (n = 63), were utilized as the external validation cohorts (**Supplementary Table S1**)  Click here for additional data file

Genes (12): C1QC GPI HFE HLA-DRA IFNG IL2 MAN2B1 MUC5B MYD88 PLCL2 PSMB4 SERPING1
Column: Data_Sheet_1.xlsx-S6-Unnamed_362
Caption: = 125 and GSE57495 (n = 63), were utilized as the external validation cohorts (**Supplementary Table S1**)  Click here for additional data file

Genes (12): C1R FLT3LG HLA-DRB1 HLX IFNL2 IFNW1 IL2RA MANBA MYH2 PSMB5 SFTPA2 TSPAN6
Column: Data_Sheet_1.xlsx-S6-Unnamed_363
Caption: = 125 and GSE57495 (n = 63), were utilized as the external validation cohorts (**Supplementary Table S1**)  Click here for additional data file

Genes (12): ATP11C CD46 HLA-DRB3 HMGB1 IFNL3 IL3 MYO1C PLCB1 PSMB6 TNF TP53BP1 TXK
Column: Data_Sheet_1.xlsx-S6-Unnamed_364
Caption: = 125 and GSE57495 (n = 63), were utilized as the external validation cohorts (**Supplementary Table S1**)  Click here for additional data file

Genes (12): C1S DUSP22 HLA-DRB4 HMGB2 IFNL1 IL4 MFNG MYO10 NLRP2B PHLPP1 TNFAIP3 TYRO3
Column: Data_Sheet_1.xlsx-S6-Unnamed_365
Caption: = 125 and GSE57495 (n = 63), were utilized as the external validation cohorts (**Supplementary Table S1**)  Click here for additional data file

Genes (12): ACOD1 ARRB2 C1QC C2 FFAR3 HLA-DRB5 HMGB3 IL4R MGST1 NCK1 PSMB7 TMEM131L
Column: Data_Sheet_1.xlsx-S6-Unnamed_366
Caption: = 125 and GSE57495 (n = 63), were utilized as the external validation cohorts (**Supplementary Table S1**)  Click here for additional data file

Genes (11): APCS ASAH1 C3 C4BPA FBXW11 HLA-E IL5 MBL2 NFATC1 PSMB8 UBA52
Column: Data_Sheet_1.xlsx-S6-Unnamed_367
Caption: = 125 and GSE57495 (n = 63), were utilized as the external validation cohorts (**Supplementary Table S1**)  Click here for additional data file

Genes (12): C4BPB CD46 GRB2 HLA-F HPX ICOSLG IL6 MIF NFATC2 PSMB9 TRAF2 UBB
Column: Data_Sheet_1.xlsx-S6-Unnamed_368
Caption: = 125 and GSE57495 (n = 63), were utilized as the external validation cohorts (**Supplementary Table S1**)  Click here for additional data file

Genes (12): C5 FFAR2 HLA-G HRAS IL7 MEF2C MLH1 NFATC3 PSMB10 PUM2 TRAF3 UBC
Column: Data_Sheet_1.xlsx-S6-Unnamed_369
Caption: = 125 and GSE57495 (n = 63), were utilized as the external validation cohorts (**Supplementary Table S1**)  Click here for additional data file

Genes (11): HFE HRG IL7R MAP3K1 MME NFKB1 PSMC1 SIRT1 TNFSF4 TRAF6 UBE2D1
Column: Data_Sheet_1.xlsx-S6-Unnamed_370
Caption: = 125 and GSE57495 (n = 63), were utilized as the external validation cohorts (**Supplementary Table S1**)  Click here for additional data file

Genes (12): BIRC2 C3AR1 CCR2 GPS2 IL10 MICB MMP8 MR1 NFKBIA PSMC2 TNFRSF13B UBE2D2
Column: Data_Sheet_1.xlsx-S6-Unnamed_371
Caption: = 125 and GSE57495 (n = 63), were utilized as the external validation cohorts (**Supplementary Table S1**)  Click here for additional data file

Genes (12): BIRC3 C4A HMGB1 IL11 MMP9 MNDA NCOR2 NFKBIL1 PSMC3 SCRIB TNFRSF4 UBE2D3
Column: Data_Sheet_1.xlsx-S6-Unnamed_372
Caption: = 125 and GSE57495 (n = 63), were utilized as the external validation cohorts (**Supplementary Table S1**)  Click here for additional data file

Genes (13): C4B CLCF1 HMGB2 HSPA1A IL12B JCHAIN MNDA MOG NRAS PSMC4 RAPGEF1 TYRO3 UBE2N
Column: Data_Sheet_1.xlsx-S6-Unnamed_373
Caption: = 125 and GSE57495 (n = 63), were utilized as the external validation cohorts (**Supplementary Table S1**)  Click here for additional data file

Genes (11): ACOD1 C4BPA FOS HMGB3 HSPA1B IL12RB1 MPO MUC1 PAK1 PSMC5 UBE2V1
Column: Data_Sheet_1.xlsx-S6-Unnamed_374
Caption: = 125 and GSE57495 (n = 63), were utilized as the external validation cohorts (**Supplementary Table S1**)  Click here for additional data file

Genes (13): ANGPT1 APCS C4BPB EIF2AK4 IRF2BP2 MUC2 PAK2 PSMC6 RAET1G RBFOX2 SUMO1 TYROBP XIAP
Column: Data_Sheet_1.xlsx-S6-Unnamed_375
Caption: = 125 and GSE57495 (n = 63), were utilized as the external validation cohorts (**Supplementary Table S1**)  Click here for additional data file

Genes (10): C5 HPX HSP90AA1 IL15 LILRA4 MUC3A PAK3 PSMD1 TARM1 UFD1
Column: Data_Sheet_1.xlsx-S6-Unnamed_376
Caption: = 125 and GSE57495 (n = 63), were utilized as the external validation cohorts (**Supplementary Table S1**)  Click here for additional data file

Genes (12): C5AR1 FPR1 HRAS HSP90AB1 IL17A LOC102724971 MSH2 MUC4 NR1H2 PAWR PSMD2 SCGB1A1
Column: Data_Sheet_1.xlsx-S6-Unnamed_377
Caption: = 125 and GSE57495 (n = 63), were utilized as the external validation cohorts (**Supplementary Table S1**)  Click here for additional data file

Genes (12): BIRC2 C6 FPR2 HSPD1 IL18 MILR1 MUC5AC MYB NR1H2 PAX5 PSMD3 VAV1
Column: Data_Sheet_1.xlsx-S6-Unnamed_378
Caption: = 125 and GSE57495 (n = 63), were utilized as the external validation cohorts (**Supplementary Table S1**)  Click here for additional data file

Genes (12): APOB BIRC3 CEACAM6 EZR IDO1 IGL MUC6 PSMD4 RIGI TNFSF4 TRAT1 WNT5A
Column: Data_Sheet_1.xlsx-S6-Unnamed_379
Caption: = 125 and GSE57495 (n = 63), were utilized as the external validation cohorts (**Supplementary Table S1**)  Click here for additional data file

Genes (12): CCR2 CLEC4A FPR3 HSPA1A IGLL1 INHA MUC7 NBN NLRP10 PSMD5 XRCC5 ZFP36
Column: Data_Sheet_1.xlsx-S6-Unnamed_380
Caption: = 125 and GSE57495 (n = 63), were utilized as the external validation cohorts (**Supplementary Table S1**)  Click here for additional data file

Genes (12): ACLY CLEC4D DAPK2 FOXP3 HSPA1B IL1B INHBA LRP8 MYD88 PSMD7 TNFRSF4 ZBTB16
Column: Data_Sheet_1.xlsx-S6-Unnamed_381
Caption: = 125 and GSE57495 (n = 63), were utilized as the external validation cohorts (**Supplementary Table S1**)  Click here for additional data file

Genes (12): C7 CUEDC2 IL1R1 INPP5D IRAK4 LY96 MAPKAPK3 MYH2 NDUFC2 PSMD8 RAB7B XIAP
Column: Data_Sheet_1.xlsx-S6-Unnamed_382
Caption: = 125 and GSE57495 (n = 63), were utilized as the external validation cohorts (**Supplementary Table S1**)  Click here for additional data file

Genes (12): C8A DHX58 HSP90AB1 ICAM2 IL2 IREB2 MYO1C NEU1 PSMD9 PVRIG SLC7A11 TLR7
Column: Data_Sheet_1.xlsx-S6-Unnamed_383
Caption: = 125 and GSE57495 (n = 63), were utilized as the external validation cohorts (**Supplementary Table S1**)  Click here for additional data file

Genes (12): C8B CADM1 HSPD1 ICAM3 IL4 IRF1 MYO10 NFKB1 PSMD10 RNF26 TLR8 TNIP2
Column: Data_Sheet_1.xlsx-S6-Unnamed_384
Caption: = 125 and GSE57495 (n = 63), were utilized as the external validation cohorts (**Supplementary Table S1**)  Click here for additional data file

Genes (12): APOA4 C8G DHX58 IL4R IRF4 NCK1 NME2 PSMD11 SHPK SPG21 STING1 ULBP3
Column: Data_Sheet_1.xlsx-S6-Unnamed_385
Caption: = 125 and GSE57495 (n = 63), were utilized as the external validation cohorts (**Supplementary Table S1**)  Click here for additional data file

Genes (12): ALOX15 APOB C9 CFI IL6 IRF7 MMP28 MUL1 NFATC2 NOTCH2 PDE4B PSMD12
Column: Data_Sheet_1.xlsx-S6-Unnamed_386
Caption: = 125 and GSE57495 (n = 63), were utilized as the external validation cohorts (**Supplementary Table S1**)  Click here for additional data file

Genes (12): ICAM1 IFI16 IL27 IL6R ITGA2B LST1 NFKB1 NLRX1 PDE4D PNP SLC39A10 UFD1
Column: Data_Sheet_1.xlsx-S6-Unnamed_387
Caption: = 125 and GSE57495 (n = 63), were utilized as the external validation cohorts (**Supplementary Table S1**)  Click here for additional data file

Genes (12): CDC73 IFNB1 IL6ST ITGA4 MTOR NCKIPSD NFKBIA NLRP9 NPPA PSMD13 TNIP3 UNG
Column: Data_Sheet_1.xlsx-S6-Unnamed_388
Caption: = 125 and GSE57495 (n = 63), were utilized as the external validation cohorts (**Supplementary Table S1**)  Click here for additional data file

Genes (14): ALPK1 FSHB GRB2 GRN IL7R IRGM ITGB1 MUL1 NFKBIL1 NLRP10 NRAS PDPK1 PSME1 VAV1
Column: Data_Sheet_1.xlsx-S6-Unnamed_389
Caption: = 125 and GSE57495 (n = 63), were utilized as the external validation cohorts (**Supplementary Table S1**)  Click here for additional data file

Genes (13): ABL1 CLEC4D EIF6 IFNG IL10 NONO OLR1 PIGR PSME2 RGCC TIPE2 ULBP2 VTN
Column: Data_Sheet_1.xlsx-S6-Unnamed_390
Caption: = 125 and GSE57495 (n = 63), were utilized as the external validation cohorts (**Supplementary Table S1**)  Click here for additional data file

Genes (11): ABR FYB1 IL12A ITK NLRX1 NRAS ORM1 PIK3C3 RAB7B ULBP1 WAS
Column: Data_Sheet_1.xlsx-S6-Unnamed_391
Caption: = 125 and GSE57495 (n = 63), were utilized as the external validation cohorts (**Supplementary Table S1**)  Click here for additional data file

Genes (12): FYN ICAM2 IL12B ITPKB NSD2 ORM2 PAK1 PHPT1 PIK3CA PTK2 VTCN1 ZBP1
Column: Data_Sheet_1.xlsx-S6-Unnamed_392
Caption: = 125 and GSE57495 (n = 63), were utilized as the external validation cohorts (**Supplementary Table S1**)  Click here for additional data file

Genes (12): COLEC12 ICAM3 IL12RB1 JAG2 P2RX1 PAK2 PIK3CB PTPN2 PYCARD WNT5A XRCC6 ZC3H12A
Column: Data_Sheet_1.xlsx-S6-Unnamed_393
Caption: = 125 and GSE57495 (n = 63), were utilized as the external validation cohorts (**Supplementary Table S1**)  Click here for additional data file

Genes (13): GABPA IL13RA2 JAK2 PA2G4 PAK3 PIK3CD PTPN6 RAB43 RAPGEF1 SKIC8 TBK1 UNC93B1 XBP1
Column: Data_Sheet_1.xlsx-S6-Unnamed_394
Caption: = 125 and GSE57495 (n = 63), were utilized as the external validation cohorts (**Supplementary Table S1**)  Click here for additional data file

Genes (12): CLEC2D ELMOD2 IL18 IRF8 JAK3 PAWR PDCD1LG2 PIK3R1 PLA2G3 PTPRC TLR10 ZP3
Column: Data_Sheet_1.xlsx-S6-Unnamed_395
Caption: = 125 and GSE57495 (n = 63), were utilized as the external validation cohorts (**Supplementary Table S1**)  Click here for additional data file

Genes (12): CD274 FZD5 INPP5D JARID2 NDFIP1 PAFAH1B2 PARP9 PAX5 PIK3R2 PTPRJ STING1 ZNF683
Column: Data_Sheet_1.xlsx-S6-Unnamed_396
Caption: = 125 and GSE57495 (n = 63), were utilized as the external validation cohorts (**Supplementary Table S1**)  Click here for additional data file

Genes (12): BAX CUEDC2 FOXP3 GCSAM GPR68 IRF1 ITCH JUN MSH6 TRAT1 TREML1 UBASH3A
Column: Data_Sheet_1.xlsx-S6-Unnamed_397
Caption: = 125 and GSE57495 (n = 63), were utilized as the external validation cohorts (**Supplementary Table S1**)  Click here for additional data file

Genes (12): CASP8 CD300E CLEC4A CNOT7 EXOSC3 H4C9 IRF4 JUNB NECTIN2 PLCG1 RNF26 TAB3
Column: Data_Sheet_1.xlsx-S6-Unnamed_398
Caption: = 125 and GSE57495 (n = 63), were utilized as the external validation cohorts (**Supplementary Table S1**)  Click here for additional data file

Genes (12): CFI DHX58 FBXO7 FOXP3 H4C1 IRF7 NLRC5 NRROS PLCG2 RAC1 UBQLN1 ZBTB7B
Column: Data_Sheet_1.xlsx-S6-Unnamed_399
Caption: = 125 and GSE57495 (n = 63), were utilized as the external validation cohorts (**Supplementary Table S1**)  Click here for additional data file

Genes (12): CASP3 DERA IFI16 IRAK4 ITK KDR PILRB PLD2 RAF1 RHBDD3 RNF135 ULBP3
Column: Data_Sheet_1.xlsx-S6-Unnamed_400
Caption: = 125 and GSE57495 (n = 63), were utilized as the external validation cohorts (**Supplementary Table S1**)  Click here for additional data file

Genes (13): C1RL CARD11 GOLGA7 H4C4 IFI27 JAK2 KIT KLK5 MUL1 PILRA PLSCR1 RAET1G RAP1A
Column: Data_Sheet_1.xlsx-S6-Unnamed_401
Caption: = 125 and GSE57495 (n = 63), were utilized as the external validation cohorts (**Supplementary Table S1**)  Click here for additional data file

Genes (13): CUL1 DYNC1LI1 H4C6 IFI35 IL20RB JAK3 NLRX1 NOP53 PLEKHA1 PRKD2 RHOA TICAM2 TLR7
Column: Data_Sheet_1.xlsx-S6-Unnamed_402
Caption: = 125 and GSE57495 (n = 63), were utilized as the external validation cohorts (**Supplementary Table S1**)  Click here for additional data file

Genes (12): ARG1 ATAD5 BCL2 H4C12 HAVCR2 IFIT2 LEF1 TBX21 THEMIS TLR8 TLR9 TRIM58
Column: Data_Sheet_1.xlsx-S6-Unnamed_403
Caption: = 125 and GSE57495 (n = 63), were utilized as the external validation cohorts (**Supplementary Table S1**)  Click here for additional data file

Genes (12): AMBP ANXA1 ARG2 H4C11 HES5 IFIT1 IKBKG NR4A3 RAB9B RC3H2 RELA SPG21
Column: Data_Sheet_1.xlsx-S6-Unnamed_404
Caption: = 125 and GSE57495 (n = 63), were utilized as the external validation cohorts (**Supplementary Table S1**)  Click here for additional data file

Genes (11): H4C3 HCK IFIT3 LBR NCR3 PDE4B PLAC8 RELB THEMIS TRIM5 ZC3H12A
Column: Data_Sheet_1.xlsx-S6-Unnamed_405
Caption: = 125 and GSE57495 (n = 63), were utilized as the external validation cohorts (**Supplementary Table S1**)  Click here for additional data file

Genes (12): ACTB ATP6V1D H4C8 IFNA1 IGL LCK NCKAP1L OTUD4 SAMHD1 SCARA3 ULBP2 ZCCHC3
Column: Data_Sheet_1.xlsx-S6-Unnamed_406
Caption: = 125 and GSE57495 (n = 63), were utilized as the external validation cohorts (**Supplementary Table S1**)  Click here for additional data file

Genes (14): BIN2 CFH DLL1 H4C2 IFNA2 IGLL1 LAIR1 LEP LIME1 PDE4D PIAS1 RPS3 SIN3A ULBP1
Column: Data_Sheet_1.xlsx-S6-Unnamed_407
Caption: = 125 and GSE57495 (n = 63), were utilized as the external validation cohorts (**Supplementary Table S1**)  Click here for additional data file

Genes (13): CAV1 CEACAM1 H4C5 HFE IFNA4 IKBKB LEPR LIG4 NCKIPSD NDFIP1 RAB14 RNF125 TKFC
Column: Data_Sheet_1.xlsx-S6-Unnamed_408
Caption: = 125 and GSE57495 (n = 63), were utilized as the external validation cohorts (**Supplementary Table S1**)  Click here for additional data file

Genes (13): CFHR1 CFHR5 ELMO2 H4C13 IFNA5 IL1B IL23A L3MBTL1 LFNG LTA PDPK1 RNF31 SOCS1
Column: Data_Sheet_1.xlsx-S6-Unnamed_409
Caption: = 125 and GSE57495 (n = 63), were utilized as the external validation cohorts (**Supplementary Table S1**)  Click here for additional data file

Genes (14): ANKRD17 APPL2 BLK CFHR2 CFP H4C14 IFNA6 IL1R1 LGALS1 LY9 MARCO PARP9 RGCC YPEL5
Column: Data_Sheet_1.xlsx-S6-Unnamed_410
Caption: = 125 and GSE57495 (n = 63), were utilized as the external validation cohorts (**Supplementary Table S1**)  Click here for additional data file

Genes (14): ADGRE2 APPL1 ENPP3 FFAR3 IFNA7 IL2 ITCH LGALS3 LYN MYO1G PHB1 PHPT1 PPP3CA RIPK1
Column: Data_Sheet_1.xlsx-S6-Unnamed_411
Caption: = 125 and GSE57495 (n = 63), were utilized as the external validation cohorts (**Supplementary Table S1**)  Click here for additional data file

Genes (15): CD209 FFAR2 IFNA8 IL4 LGALS9 LSM14A MAD1L1 MAP2K4 PDPK1 PIK3C3 PPP3CB PRAM1 PYCARD RIPK2 SH2D1A
Column: Data_Sheet_1.xlsx-S6-Unnamed_412
Caption: = 125 and GSE57495 (n = 63), were utilized as the external validation cohorts (**Supplementary Table S1**)  Click here for additional data file

Genes (13): CAB39 CARD9 FADD IFNA10 IFT54 IL4R LIF MIXL1 PIK3CA PIK3R4 PPP3R1 STX7 TBK1
Column: Data_Sheet_1.xlsx-S6-Unnamed_413
Caption: = 125 and GSE57495 (n = 63), were utilized as the external validation cohorts (**Supplementary Table S1**)  Click here for additional data file

Genes (14): CD244 CD274 IFNA13 IL6 LGR4 LIG4 LOXL3 LRRC32 NFKBIZ NLRC5 PIK3CB RIOK3 SMAD7 UBE2K
Column: Data_Sheet_1.xlsx-S6-Unnamed_414
Caption: = 125 and GSE57495 (n = 63), were utilized as the external validation cohorts (**Supplementary Table S1**)  Click here for additional data file

Genes (14): DDX60 IFNA14 IL18RAP IL6R MBL2 MSH6 NFKBID PECAM1 PIK3CD PTPN22 RHOH SLA2 STOML2 WIPF3
Column: Data_Sheet_1.xlsx-S6-Unnamed_415
Caption: = 125 and GSE57495 (n = 63), were utilized as the external validation cohorts (**Supplementary Table S1**)  Click here for additional data file

Genes (14): BCL10 CALML5 CD46 CUL4A GAS6 HK1 ICOS IFNA16 IL6ST LMO1 PIK3R1 PRKACA SEMA7A SHC1
Column: Data_Sheet_1.xlsx-S6-Unnamed_416
Caption: = 125 and GSE57495 (n = 63), were utilized as the external validation cohorts (**Supplementary Table S1**)  Click here for additional data file

Genes (14): ADA2 BTRC HAVCR2 HLA-A IFNA17 IL12A LMO2 MEF2C NPLOC4 PIK3R2 SKP1 STAP1 UBQLN1 ZC3H8
Column: Data_Sheet_1.xlsx-S6-Unnamed_417
Caption: = 125 and GSE57495 (n = 63), were utilized as the external validation cohorts (**Supplementary Table S1**)  Click here for additional data file

Genes (14): CFP GATA1 HLA-B IFNA21 IL12B LOX LOXL3 MICB NOP53 PRKACB TRIM15 UBASH3A WNK1 ZCCHC3
Column: Data_Sheet_1.xlsx-S6-Unnamed_418
Caption: = 125 and GSE57495 (n = 63), were utilized as the external validation cohorts (**Supplementary Table S1**)  Click here for additional data file

Genes (14): BMX GATA2 HLA-C IFNAR1 IL12RB1 LRP5 MLH1 NFKBID PFKL PGLYRP1 PLCG1 PRKACG TBX21 VAMP8
Column: Data_Sheet_1.xlsx-S6-Unnamed_419
Caption: = 125 and GSE57495 (n = 63), were utilized as the external validation cohorts (**Supplementary Table S1**)  Click here for additional data file

Genes (14): ADTRP ANXA1 EIF2AK4 GATA3 HLA-DMB IFNAR2 IL13 INAVA LTA PGAM1 PLCG2 SNX4 SOCS3 SOS1
Column: Data_Sheet_1.xlsx-S6-Unnamed_420
Caption: = 125 and GSE57495 (n = 63), were utilized as the external validation cohorts (**Supplementary Table S1**)  Click here for additional data file

Genes (14): ARNT CLEC4E HAVCR2 HCK HLA-DPA1 IFNB1 IL15 OTULIN PGM1 PLD2 PRKCB SRC TARM1 TNFSF13
Column: Data_Sheet_1.xlsx-S6-Unnamed_421
Caption: = 125 and GSE57495 (n = 63), were utilized as the external validation cohorts (**Supplementary Table S1**)  Click here for additional data file

Genes (14): BRAF HCLS1 HLA-DPB1 IL18 IRGM LTB MSH2 NMI PLA2G2D PLSCR1 PRKCD SERPINA1 TNFRSF14 UBASH3B
Column: Data_Sheet_1.xlsx-S6-Unnamed_422
Caption: = 125 and GSE57495 (n = 63), were utilized as the external validation cohorts (**Supplementary Table S1**)  Click here for additional data file

Genes (13): CD1D GBP1 HLA-DQA1 IDO1 IFNG NBN NCKAP1L PRKCE RIPK2 RUNX1 SERPINB6 STK11 TLR9
Column: Data_Sheet_1.xlsx-S6-Unnamed_423
Caption: = 125 and GSE57495 (n = 63), were utilized as the external validation cohorts (**Supplementary Table S1**)  Click here for additional data file

Genes (14): ATP6V0C CFH FADD HLA-DQA2 IFNGR1 INPP5D KAT2A LTF NEDD4 PAG1 RC3H2 RSAD2 RUNX3 SYK
Column: Data_Sheet_1.xlsx-S6-Unnamed_424
Caption: = 125 and GSE57495 (n = 63), were utilized as the external validation cohorts (**Supplementary Table S1**)  Click here for additional data file

Genes (13): AGO1 CBFB CFHR1 HLA-DQB1 IFNGR2 IRAK1 LY9 MAP3K7 NFKB2 PRKCH RIOK3 RPS6KA5 SERPINB10
Column: Data_Sheet_1.xlsx-S6-Unnamed_425
Caption: = 125 and GSE57495 (n = 63), were utilized as the external validation cohorts (**Supplementary Table S1**)  Click here for additional data file

Genes (14): APOE BRK1 BTK CFHR2 GREM1 HLA-DQB2 IL18RAP IRAK2 LYL1 MFHAS1 OTUD4 P2RX7 PIGR SOCS1
Column: Data_Sheet_1.xlsx-S6-Unnamed_426
Caption: = 125 and GSE57495 (n = 63), were utilized as the external validation cohorts (**Supplementary Table S1**)  Click here for additional data file

Genes (13): ADGRE2 BTN1A1 HLA-DRA IL18R1 IRF1 LIME1 LYN MAPKAPK2 MSTN PDE5A PIK3CD PRKCQ TRAT1
Column: Data_Sheet_1.xlsx-S6-Unnamed_427
Caption: = 125 and GSE57495 (n = 63), were utilized as the external validation cohorts (**Supplementary Table S1**)  Click here for additional data file

Genes (12): CD209 CD84 CLEC4A ERBIN GFI1 HLA-DRB1 IRF3 PIK3CG RNF125 TEC TIFA TNFRSF14
Column: Data_Sheet_1.xlsx-S6-Unnamed_428
Caption: = 125 and GSE57495 (n = 63), were utilized as the external validation cohorts (**Supplementary Table S1**)  Click here for additional data file

Genes (13): BCL10 BPIFB1 FADD FOXP3 GGT1 GRB2 HLA-DRB3 IRF4 MAPK1 PIK3R4 PKM SUSD4 THY1
Column: Data_Sheet_1.xlsx-S6-Unnamed_429
Caption: = 125 and GSE57495 (n = 63), were utilized as the external validation cohorts (**Supplementary Table S1**)  Click here for additional data file

Genes (11): ACTG1 CD14 EXOSC3 HIF1A HLA-DRB4 IRF7 MAPK3 PKP1 RIOK3 RNF31 TRIM15
Column: Data_Sheet_1.xlsx-S6-Unnamed_430
Caption: = 125 and GSE57495 (n = 63), were utilized as the external validation cohorts (**Supplementary Table S1**)  Click here for additional data file

Genes (12): APPL2 CD84 CLEC6A CYFIP2 HLA-DRB5 ITGAM MAPK8 PGLYRP1 PLAU TRAF6 UBE2K ZBTB7B
Column: Data_Sheet_1.xlsx-S6-Unnamed_431
Caption: = 125 and GSE57495 (n = 63), were utilized as the external validation cohorts (**Supplementary Table S1**)  Click here for additional data file

Genes (12): C3AR1 HLA-E IL33 ITGB2 LDB1 LEF1 MAPK9 MUC16 PLAUR PSPC1 SIGLEC7 STOML2
Column: Data_Sheet_1.xlsx-S6-Unnamed_432
Caption: = 125 and GSE57495 (n = 63), were utilized as the external validation cohorts (**Supplementary Table S1**)  Click here for additional data file

Genes (12): BCL10 C1RL CD1A HK1 HLA-F ITK LAT LGR4 MAPK10 MUC5B NCR1 PLCG2
Column: Data_Sheet_1.xlsx-S6-Unnamed_433
Caption: = 125 and GSE57495 (n = 63), were utilized as the external validation cohorts (**Supplementary Table S1**)  Click here for additional data file

Genes (13): AIM2 C5AR1 CD1B DDX60 FOXP1 HLA-A HLA-G KARS1 MAP2K6 PLD1 RAPGEF1 TLR8 WASL
Column: Data_Sheet_1.xlsx-S6-Unnamed_434
Caption: = 125 and GSE57495 (n = 63), were utilized as the external validation cohorts (**Supplementary Table S1**)  Click here for additional data file

Genes (12): ATP6V0A1 CD1C CD36 HFE HLA-B IL23A MAP2K7 PGLYRP1 PRELID1 PRKACA TXK USP17L2
Column: Data_Sheet_1.xlsx-S6-Unnamed_435
Caption: = 125 and GSE57495 (n = 63), were utilized as the external validation cohorts (**Supplementary Table S1**)  Click here for additional data file

Genes (13): APP ATP7A CD1D CYRIB HLA-C HLX IL33 KCNN4 NPLOC4 PRNP PSMF1 SIGLEC9 UBE2N
Column: Data_Sheet_1.xlsx-S6-Unnamed_436
Caption: = 125 and GSE57495 (n = 63), were utilized as the external validation cohorts (**Supplementary Table S1**)  Click here for additional data file

Paper: PMC7545319 (part 5 of 10)
